Paper: PMC7230488
Gene lists read by software from the paper's tables and supplementary files (Rummagene). Names were converted to human gene symbols, whatever the organism studied; row order is not kept.

Column: genes-11-00390.nxml--ID
Caption: genes in PBMCs of SCZ patients as compared to healthy donors is presented in **Table 3**  Top 20 most significantly modulated genes in PBMCs of schizophrenia patients as compared to healthy donors, as determined from the meta-analysis of GSE18312 and GSE27383 datasetsGPR15ICAM2KLHL21RANGAP1UBA3MAPK7SCAPEAF2MAML1CCDC107FAM193AKIF21BRNF44SELPLGTCL1BZNF76ABHD15MEF2DSEC24CTMEM123
Genes (20): ABHD15, CCDC107, EAF2, FAM193A, GPR15, ICAM2, KIF21B, KLHL21, MAML1, MAPK7, MEF2D, RANGAP1, RNF44, SCAP, SEC24C, SELPLG, TCL1B, TMEM123, UBA3, ZNF76
